Gene lists read by software from the paper's tables and supplementary files (Rummagene). Names were converted to human gene symbols, whatever the organism studied; row order is not kept.

Genes (13): ATF5, CARD8, CD1C, CHKA, DNASE1L3, KLF13, LEMD3, LMO2, LY86, MEOX1, MLYCD, RPL36AL, SEC61A1
Column: 13073_2024_1407_MOESM7_ESM.xlsx-Angiogenesis-VEGFA

Genes (86): ADA2, ADAMDEC1, APOC1, ARHGAP15, BIRC3, BST2, BTN3A2, CCL5, CCL8, CCRL2, CD2, CD3G, CD40LG, CD48, CD69, CLEC4A, CTSC, CXCL10, CXCL11, CXCL9, CYTIP, DDAH2, DNAL4, EBI3, EFNA1, ETV7, FASLG, FGL2, GLRX, GPR171, GPR18, GPR183, GZMK, HCLS1, HERC5, HERC6, IDO1, IFI30, IFI44L, IFI6, IFIT3, IFIT5, IFITM1, IGSF6, IL18, IRF1, IRF8, ISG15, ITGB2, KLRC3, KLRK1, LAG3, LAMP3, LAPTM5, LGALS13, LILRA4, LYZ, MX1, MX2, MYO1C, PIM2, PLA2G7, PSME1, PTPN7, RAB8A, RASGRP1, REC8, RFX5, RIGI, RSAD2, RTP4, SCO2, SEC14L2, SECTM1, SH2D1A, SNX10, SP140, SPOCK2, STAT1, STAT4, TFEC, TRAF3, TRIM22, UBD, VAV1, ZC3HAV1
Column: 13073_2024_1407_MOESM7_ESM.xlsx-ImmuneResponse-ACP5

Genes (654): AASS, ABCA3, ABL1, ACAA2, ACKR3, ACP1, ADAMTS19, ADCY9, ADGRG6, ADGRV1, ADIPOR2, ADIRF, ADK, AFF3, AFG2A, AGR2, AHCYL2, AHR, AIFM1, ALCAM, ANG, ANK3, ANKIB1, ANLN, ANP32E, ANXA2, AREG, ARHGAP10, ARHGAP26, ARHGAP5, ARHGAP8, ARID1B, ARID2, ARL15, ARLN, ASAH1, ASPH, ASPM, ASS1, ATAD2, ATF7IP2, ATP1B1, ATP5F1E, ATP6V1G1, ATR, ATXN7L1, AURKA, AURKB, B2M, BAG3, BARD1, BATF, BCAS1, BCAS3, BCAS4, BCL2, BID, BIRC5, BLVRB, BMERB1, BMP7, BMPER, BMPR1A, BNIP3L, BRCA1, BRCA2, BRIP1, BST2, BTBD9, C12orf57, C12orf75, C17orf58, C1orf21, CA12, CACNA1D, CALR, CAMKMT, CAP2, CAPN2, CCDC170, CCDC68, CCN5, CCNA2, CCNB1, CCNB2, CCNI, CD47, CD63, CDC20, CDK1, CDKAL1, CDKN3, CDV3, CDYL2, CENPE, CENPF, CENPK, CENPN, CENPP, CEP128, CEP15, CEP55, CERS2, CIB1, CKS1B, CLDN3, CLIC3, CLSPN, CMSS1, COG5, COMMD10, COX4I1, COX5B, COX6C, COX7A2, COX7C, CPE, CRABP1, CRABP2, CRIPT, CSDE1, CSGALNACT1, CTBP2, CTSD, CUL1, CUX1, CXCL12, CXCL8, DBF4, DCPH1, DDX60, DDX60L, DEGS2, DENND1A, DGKH, DHFR, DHTKD1, DLC1, DLG1, DLGAP5, DNAJC12, DNAJC2, DNAJC22, DNAJC9, DNM3, DOCK1, DOCK4, DPH6, DRAM1, DSCAM, DST, DSTN, DTNA, DUSP4, DUSP6, DUT, DYM, DYNC1I1, DYNC2I2, EAPP, EDN1, EEF1A1, EEF1B2, EEIG2, EFHD1, EFNA5, EGLN3, EHBP1, EHF, EHMT1, EIF4A2, ELAPOR2, ELOVL5, EMP2, ENOX2, EPAS1, EPB41L5, EPS15L1, ERBB3, ERBB4, ERRFI1, ESR1, ESYT2, ETNK2, ETS2, EXOC4, EXT1, EYA2, EZH2, FABP5, FANCC, FANCI, FARS2, FBP1, FCHSD2, FHIT, FKBP3, FKBP5, FLNB, FN1, FOXA1, FOXO1, FREM2, FRK, FUT8, FUT9, FXYD3, GABARAPL2, GABPB1, GAL, GAMT, GAPDH, GATA3, GATAD2A, GBX2, GCNT1, GFRA1, GINS1, GNGT1, GOLM1, GPATCH8, GPC6, GPHN, GPSM2, GPX4, GREB1, GREB1L, GRHL2, GSE1, GSN, GSTM3, GSTO2, GUCY1A1, H1-3, H1-5, H2AX, HEBP2, HECTD1, HELLS, HERC1, HIVEP3, HMGA2, HMGB2, HMMR, HNMT, HOMER1, HOOK2, HOXC10, HPDL, HPRT1, HSPA1A, HSPA5, HSPA8, HSPB8, HTATSF1, ID2, ID3, IER5L, IFI27, IFI30, IFI6, IFIT1, IFITM2, IFITM3, IFT20, IGF1R, IGFBP4, IL20, IL24, IMMP2L, INPP4B, IRF2BP2, IRF9, ISG15, ISOC1, ITGA2, ITGB5, ITM2B, ITPK1, ITPRIPL2, JAK2, JMJD1C, KANK1, KANSL1, KAT6B, KAZN, KCND3, KCNQ5, KDM4C, KDM5B, KIAA0825, KIF11, KIF13A, KIF14, KIF20B, KIF22, KIF23, KITLG, KMT2A, KMT2C, KMT2E, KNL1, KRT18, KRT8, KRT81, KTN1, KYNU, LAGE3, LARGE1, LARP4B, LARP6, LDHB, LGALS1, LGALS3, LGALS3BP, LIMCH1, LIN52, LMNB1, LMO7, LRBA, LRCH3, LRIG1, LRP1B, LTBP1, LXN, MACROD2, MAD2L1, MAGED1, MAGI1, MAGI3, MALRD1, MAML3, MARCKS, MAST4, MBIP, MCM7, MCTP1, MDK, MED13L, MELK, MGST1, MIDN, MKI67, MLH3, MLLT10, MMP24OS, MNAT1, MOCS2, MPPED2, MRPS21, MRTFB, MSMB, MT-ATP6, MT-ATP8, MT-CO1, MT-CO3, MT-ND1, MT-ND4, MT-ND5, MT-ND6, MT2A, MTHFD1, MUC1, MUCL1, MYB, MYBL2, MYO1D, MYOF, NAALADL2, NCAPG2, NCF2, NCKAP5, NCOA2, NDUFV2, NEBL, NFATC4, NHERF1, NICOL1, NOS1AP, NOVA1, NPY1R, NQO1, NR2F1, NRCAM, NRF1, NRG3, NRIP1, NRP1, NRXN3, NSD2, NSMCE2, NUDT1, NUP160, NUSAP1, OCIAD2, ORC5, OSBPL9, OST4, OXCT1, P2RX4, P2RY6, PAK2, PALLD, PAN3, PARD3, PARD6B, PARP14, PARP9, PATJ, PBK, PBX1, PCBD2, PCLAF, PCNX4, PCSK1N, PDCD4, PDE3B, PDZK1, PEG10, PERP, PGP, PGR, PHC3, PHF21A, PHLDA1, PHLDA2, PILRB, PKIB, PKM, PLCH1, PLK1, PLOD2, PLPP2, PLXDC2, PMEPA1, PNRC1, POLA1, POLE2, POLR2J3, PON2, PPM1E, PPP1R12B, PPT1, PRC1, PRDX6, PRICKLE2, PRIM2, PRKCE, PRKD1, PRKRIP1, PRLR, PRR11, PRXL2A, PSME2, PTK2, PTPRK, PTRHD1, PTTG1, PTTG1IP, PUM3, PUS7, PXDN, R3HDM2, RAB11FIP3, RAB27B, RAB32, RAB34, RABGAP1L, RAD51B, RANBP17, RAPGEF6, RASSF8, RBBP8, RBM17, RBPMS, RCL1, RCOR1, RDH10, RDX, RERG, REV3L, RGS10, RHOBTB3, RIGI, RMI2, RMND1, RPL22, RPL22L1, RPL23, RPL23A, RPL24, RPL30, RPL31, RPL32, RPL34, RPL36, RPL37, RPL37A, RPL38, RPL9, RPP25, RPS12, RPS13, RPS21, RPS27, RPS28, RPS7, RRM2, RSRC1, RTN4RL1, S100A10, S100A14, S100A16, S100A2, S100A6, S100P, SACK1B, SARAF, SASH1, SAT1, SDK1, SEC11C, SEC61G, SELENBP1, SEMA3C, SENP5, SF3B6, SFN, SGK3, SH3YL1, SHISA9, SHTN1, SIAH2, SIDT1, SIPA1L1, SIPA1L3, SLC25A25, SLC26A2, SLC35D4, SLC38A1, SLC7A2, SLC7A5, SLF1, SLITRK6, SMC2, SMC4, SMIM14, SMURF1, SND1, SNX24, SNX6, SOCS2, SOX4, SP100, SPATS2L, SPIDR, SRPK2, SSBP2, STAG1, STARD10, STARD13, STK3, SULT2B1, SUMF1, SUSD3, SVIL, SYNE2, SYT1, SYT12, SYTL2, SYTL5, TACC3, TAF3, TAOK3, TAPBP, TBC1D5, TBC1D9, TBL1X, TCF12, TCF7L2, TEAD1, TENM3, TET2, TFF3, THBS1, THSD4, TIMM13, TK1, TLN2, TMEM168, TMEM205, TMEM59, TMPO, TMSB10, TOMM40, TOP2A, TOP6BL, TPD52L1, TPM1, TPM2, TPM4, TPT1, TPTE, TPX2, TRAPPC9, TRIP6, TRPM7, TRPS1, TSC22D1, TSKU, TSPAN12, TSPYL5, TSTD1, TTC28, TTC6, TTLL5, TUBA1B, TUBB4B, UBE2C, UBE2S, UBE2T, UBL3, UGDH, UQCR11, UQCRB, UQCRH, USP32, UTP14A, UTRN, UVRAG, VPS13B, VRK1, VTI1A, VWA8, WDHD1, WDPCP, WWC1, WWC2, WWOX, XXYLT1, XYLT1, YWHAQ, ZCCHC7, ZFAND3, ZFP36L1, ZHX2, ZHX3, ZIC1, ZNF281, ZNF75D, ZNG1A, ZNRF1, ZNRF2, ZRANB3
Column: 13073_2024_1407_MOESM8_ESM.xlsx-RT_CS1_DiffAll-gene

Genes (94): AASS, ACP1, ADGRV1, AGR2, ALCAM, ANXA2, AREG, ASPH, ATP1B1, BCAS1, BMP7, C12orf57, C17orf58, CAPN2, CCDC68, CD63, CIB1, CSGALNACT1, CXCL8, DNAJC12, DNAJC22, DOCK4, DRAM1, DUSP4, DUSP6, EDN1, EEF1A1, EHF, EPAS1, ERRFI1, ETS2, EYA2, FKBP3, FN1, FOXA1, FOXO1, FXYD3, GAPDH, GCNT1, GSN, HEBP2, HNMT, HOMER1, ID2, IER5L, IRF2BP2, KIAA0825, KRT81, LDHB, LGALS3, LMO7, MARCKS, MBIP, MGST1, MSMB, MUCL1, NR2F1, OCIAD2, OST4, PEG10, PHLDA2, PLOD2, PMEPA1, PNRC1, PON2, PRICKLE2, PRKD1, PXDN, RAB27B, RPL31, RPL34, RPL38, RPL9, RPS12, RPS7, S100A10, S100A2, S100P, SAT1, SEC61G, SELENBP1, SH3YL1, SLITRK6, SMIM14, SNX6, SOCS2, SOX4, TFF3, TMSB10, TPM2, TPT1, TSC22D1, TSPAN12, UGDH
Column: 13073_2024_1407_MOESM8_ESM.xlsx-RT_CS1_module-gene

Genes (599): AASS, ABCC3, ACKR3, ACP1, ACSL3, ACTB, ACYP2, ADAMTS19, ADD3, ADGRV1, ADIRF, ADK, AEBP2, AFF1, AFF3, AGR2, AHNAK, AHR, AIFM1, ALCAM, AMPH, ANLN, ANP32E, ANXA2, AP4S1, APPBP2, ARB2A, ARFGEF3, ARHGAP26, ARHGAP42, ARHGAP5, ARPC1B, ASAP2, ASPH, ASPM, ASS1, ATAD2, ATF4, ATOSA, ATP1B1, ATP8A1, ATP9A, ATXN1, AURKA, AURKB, B2M, B4GALNT3, BAG3, BARD1, BATF, BAZ1A, BCAS1, BCAS4, BCL2, BIRC5, BLVRB, BMERB1, BMP7, BMPER, BMPR1B, BNIP3L, BRCA1, BRCA2, BRIP1, BST2, BTG1, C12orf75, C17orf58, CA12, CACNA1D, CACNB4, CADPS2, CALM1, CALM3, CALR, CAMK2D, CAP2, CAPN2, CBLB, CCDC170, CCDC68, CCDC85B, CCN5, CCNA2, CCNB1, CCNB2, CCSER1, CD47, CDC20, CDK1, CDK14, CDKN3, CECR2, CENPE, CENPF, CENPK, CENPN, CENPU, CEP15, CEP55, CHLSN, CKS1B, CKS2, CLDN3, CLDN7, CLIC3, CLSPN, CMTM8, COL4A3, COPS6, COX6C, CPE, CRABP2, CSDE1, CSGALNACT1, CTNND2, CTSD, CXCL12, CXCL8, CYBA, DBF4, DCBLD2, DCLK1, DCPH1, DCXR, DDX60, DDX60L, DEGS2, DHFR, DLC1, DLG2, DLGAP5, DNAJC12, DNAJC2, DNAJC22, DNAJC9, DNM3, DNMT3A, DOCK4, DPYD, DRAM1, DSCAM, DSP, DTNB, DTWD1, DTYMK, DUSP4, DUT, DYNC2I2, EAPP, EBP, ECE1, EDN1, EEIG2, EFHD1, EGFR, EGLN3, EHF, EIF1AX, EIF2S1, EIF4A2, EIPR1, ELAPOR2, ELF1, ELOVL5, EMP2, EPAS1, EPB41L2, ERBB3, ERBB4, ERC1, ERRFI1, ETNK2, ETS2, EYA2, EYA4, EZR, FABP5, FANCI, FBP1, FBXO11, FBXO33, FGF13, FIS1, FKBP3, FLNB, FN1, FNTA, FOXA1, FOXO1, FOXP1, FRAS1, FREM2, FRK, FTL, FUT9, FXYD3, GAB1, GAL, GALNT12, GAMT, GAREM1, GATA3, GCC2, GCLC, GCNT1, GFRA1, GINS1, GINS2, GNGT1, GOLGB1, GOLM1, GPC6, GPR39, GRB10, GREB1, GRHL1, GRIP1, GSN, GSTM3, GSTO2, GUCY1A1, GUCY1A2, H1-3, H1-5, H2AX, H2AZ1, HEATR5A, HEBP2, HECTD1, HELLS, HMGA2, HMGB1, HMGB2, HMMR, HNMT, HOMER1, HOOK3, HOXC10, HPDL, HPRT1, HS3ST5, HSD17B10, HSPA1A, HSPB1, HSPB8, HTATSF1, ID1, ID2, ID3, IFI27, IFI30, IFI6, IFIT1, IFITM2, IFITM3, IGF2BP2, IGFBP4, IL20, IL24, IRF2BP2, IRF9, ISG15, ISOC1, ISOC2, ITGB5, ITPK1, ITPRIPL2, JAK2, KCND3, KCNK15, KCNQ5, KDM5A, KDM5B, KIAA0825, KIDINS220, KIF11, KIF13B, KIF14, KIF20B, KIF23, KITLG, KLF3, KLHL24, KLHL28, KLHL5, KNL1, KPNA2, KRT18, KRT19, KRT8, KRT81, KRTCAP3, KYNU, LAGE3, LARP6, LASP1, LCOR, LDHB, LGALS1, LGALS3BP, LIMCH1, LMNB1, LMO7, LPP, LRIF1, LRP1B, LSM4, LXN, MAD2L1, MAGED1, MALRD1, MAP3K5, MAP7, MARCHF1, MARCKS, MBIP, MBOAT2, MBP, MCM7, MCTP1, MDGA2, MECOM, MEF2C, MEIS2, MELK, METRN, MFSD6, MGST1, MIA2, MID1, MIDN, MIS18BP1, MKI67, MOCS2, MRPL17, MT-ATP6, MT-ATP8, MT-CO1, MT-CO2, MT-CO3, MT-ND1, MT-ND4, MT-ND5, MT-ND6, MTHFD1, MUC1, MUCL1, MYB, MYBL2, MYO10, MYOF, NAALADL2, NBEA, NCAPG2, NCOA1, NEDD9, NFATC4, NFIA, NHERF1, NIPAL2, NME1, NOVA1, NPAS2, NPAS3, NPNT, NPY1R, NR2F1, NR2F2, NRXN3, NUCLEOLIN, NUDT1, NUSAP1, OCIAD1, OCIAD2, OSBPL10, P2RX4, P2RY6, PAK1, PALLD, PARD6B, PARP14, PAXX, PBK, PCLAF, PCSK1N, PDCD4, PDE4D, PDZK1, PEG10, PERP, PGP, PGR, PHF19, PID1, PKIB, PLD1, PLEKHA5, PLEKHH2, PLK1, PLOD2, PLP2, PLPP2, PLXDC2, PMEPA1, PNN, PNRC1, POLE2, POLR2J, PON2, PRC1, PRDX2, PRDX4, PRICKLE1, PRICKLE2, PRKAA1, PRKCA, PRKD1, PRKG1, PRLR, PRR11, PRXL2A, PSD3, PSMA3, PSMC2, PSMC3, PSME1, PSME2, PTGFRN, PTPN12, PTPRG, PTTG1, PTTG1IP, PUS7, PXDN, RAB27B, RAB32, RAB34, RANBP1, RBM17, RBM47, RBPMS, RDH10, RERG, RGL1, RHOBTB3, RHOQ, RIGI, RIN2, RIOK3, RIPK4, RMI2, RNASEH2C, RND1, RND3, RNF19A, ROBO1, ROCK2, RORA, RPL22L1, RPL23, RPL31, RPL38, RPP25, RPS2, RPS7, RRM2, RTN4RL1, RUNX1, S100A10, S100A14, S100A16, S100A2, S100A6, S100P, SACK1B, SASH1, SAT1, SCFD1, SDK1, SDK2, SEC23A, SEC61G, SELENBP1, SEMA3C, SEMA4B, SFN, SGMS1, SH3YL1, SHANK2, SIAH2, SLAIN2, SLC25A21, SLC25A5, SLC26A2, SLC27A5, SLC37A1, SLC6A6, SLC7A2, SLC8A1, SLF1, SLITRK6, SMAD3, SMC2, SMC4, SMIM14, SMS, SNRNP25, SNRPA1, SNX6, SOCS2, SOX4, SPATA13, SPATS2L, SPECC1, SRM, SRP54, STARD10, STARD13, STK38L, STMN1, STRN3, SULF2, SULT2B1, SUSD3, SYNE2, SYPL1, SYTL5, TANC1, TANC2, TAPBP, TBCB, TECR, TENM3, TES, TFF3, THBS1, THRB, THSD4, TK1, TLE1, TMEM131L, TMEM141, TMEM178B, TMEM205, TMEM238, TMPO, TMTC2, TNFRSF21, TNIK, TNNT1, TNRC6B, TNS3, TOGARAM1, TOM1L2, TOMM40, TOP2A, TPD52L1, TPM1, TPM2, TPM4, TPT1, TPX2, TRAPPC12, TRAPPC6B, TRIM28, TRIM33, TRIP6, TSC22D1, TSKU, TSPAN12, TSPAN5, TSPYL5, TUBA1B, TUBA1C, TUBB, TUBB4B, TUBG1, UBE2C, UBE2E2, UBE2H, UBE2M, UBE2S, UBE2T, UGDH, UST, UTP14A, UTRN, VRK1, WDHD1, WWTR1, XKR6, ZFHX3, ZFP36L1, ZIC1, ZNF217, ZNF281, ZNF704, ZNF827
Column: 13073_2024_1407_MOESM8_ESM.xlsx-RT_CS2_DiffAll-gene

Genes (92): AASS, ADGRV1, AGR2, ALCAM, ARHGAP26, ARHGAP5, ASPH, ATOSA, ATP1B1, ATP8A1, ATXN1, BCAS1, BMP7, C17orf58, CACNB4, CADPS2, CAPN2, CCDC68, CCSER1, COL4A3, CSGALNACT1, CTNND2, DNM3, DOCK4, DRAM1, EDN1, EHF, EPAS1, ERRFI1, EYA2, FGF13, FKBP3, FOXO1, FOXP1, GAREM1, GCNT1, GPC6, HECTD1, HMGA2, HOMER1, IGF2BP2, IRF2BP2, KCND3, KIAA0825, KRT81, LDHB, LIMCH1, LMO7, LRP1B, MAP3K5, MAP7, MARCKS, MBIP, MCTP1, MDGA2, MGST1, MUCL1, NFIA, NOVA1, NR2F1, PLOD2, PMEPA1, PNRC1, PRICKLE2, PRKCA, PRKD1, PRKG1, RAB27B, ROBO1, RPS7, S100A2, S100P, SASH1, SAT1, SGMS1, SH3YL1, SLITRK6, SMAD3, SMIM14, SOCS2, SOX4, SPATS2L, STRN3, TMEM178B, TOGARAM1, TPM2, TSC22D1, TSPAN12, UBE2E2, UGDH, UTRN, XKR6
Column: 13073_2024_1407_MOESM8_ESM.xlsx-RT_CS2_module-gene

Genes (366): AASS, ABCC3, ACAA2, ACP1, ACSL3, ADAMTS19, ADD3, ADGRG6, ADGRV1, ADIRF, AFF3, AGR2, AHR, ALCAM, AMPH, ANXA2, AP4S1, AREG, ARFGEF3, ARHGAP26, ARHGAP5, ARNT2, ASAP2, ASPH, ASS1, ATP1B1, ATP8A1, ATXN1, B2M, BACE2, BACH2, BASP1, BAZ1A, BCAS1, BCAS3, BCAS4, BCL2, BID, BLVRB, BMERB1, BMP7, BMPER, BRIP1, BST2, C17orf58, CA12, CACNA1D, CACNB4, CADPS2, CAMK2D, CAP2, CAPN2, CCDC68, CCN5, CCNB1, CCSER1, CD47, CDK14, CDKN3, CECR2, CEP15, CHSY3, CIB1, CLDN3, CLIC3, COL4A3, COX6C, CPE, CRABP1, CRABP2, CSDE1, CSGALNACT1, CTSD, CXCL8, DCBLD2, DCLK1, DEGS2, DHX15, DLC1, DNAJC12, DNAJC2, DNAJC22, DNM3, DOCK4, DOCK5, DPYD, DRAM1, DSCAM, DUSP6, EDN1, EEIG2, EFHD1, EGFR, EGLN3, EGR1, EHF, EIPR1, EMP2, EPAS1, EPB41L2, ERBB4, ERRFI1, ETS2, EYA2, EYA4, FABP5, FAF1, FANCM, FBP1, FGD6, FGF13, FKBP3, FLNB, FN1, FOXA1, FOXO1, FOXP1, FREM2, FRK, FTL, FXYD3, GAL, GALNT12, GAREM1, GATA3, GBX2, GCNT1, GFRA1, GNGT1, GOLM1, GPC6, GPR39, GREB1, GSTM3, GSTO2, GUCY1A1, GUCY1A2, H4C3, HECTD1, HMGA2, HNMT, HOMER1, HOOK3, HPDL, HS3ST5, HSPA1A, HSPB1, HSPB8, ID1, ID3, IER5L, IFI27, IFI30, IFI6, IFIT1, IFITM2, IFITM3, IGF2BP2, IGFBP4, IL20, IL24, IQSEC1, IRF2BP2, IRF9, ISG15, ITGAV, ITPK1, ITPRIPL2, JAK2, KCND3, KCNQ5, KIAA0825, KITLG, KLHL5, KRT18, KRT19, KRT8, KRT81, KYNU, LAGE3, LDHB, LGALS1, LGALS3BP, LIMCH1, LMO7, LONP2, LRP1B, LXN, MAGED1, MALRD1, MAP3K5, MAP7, MARCKS, MBIP, MBOAT2, MBP, MCM4, MCM6, MCTP1, MDGA2, MECOM, MED13L, MEF2C, MEIS2, MGST1, MIA2, MIDN, MIS18BP1, MSH6, MT-ATP6, MT-CO1, MT-ND1, MT2A, MUC1, MUCL1, MYO10, MYOF, NAALADL2, NFATC4, NFIA, NHERF1, NOVA1, NPAS2, NPY1R, NR2F1, NRIP1, NRXN3, OCIAD2, P2RX4, P2RY6, PAK1, PALLD, PARD6B, PARP14, PCNA, PCSK1N, PDCD4, PDIA6, PDZK1, PEG10, PGR, PHLDA1, PHLDA2, PKIB, PKM, PLEKHA5, PLEKHH2, PLOD2, PLPP2, PLXDC2, PMEPA1, PNN, PON2, PRICKLE2, PRKCA, PRKD1, PRKG1, PRLR, PRSS23, PRXL2A, PSME1, PSME2, PTGFRN, PTTG1, PTTG1IP, PXDN, RAB27B, RAB32, RAB34, RBM3, RBM47, RBPMS, RDH10, RERG, RFC1, RHOBTB3, RIGI, RIMS2, ROBO1, ROCK2, RPS2, RPS27L, RPS7, RRM2, S100A10, S100A14, S100A16, S100A2, S100A6, S100P, SASH1, SAT1, SCFD1, SEC23A, SEC61G, SEMA3C, SEMA4B, SFN, SGMS1, SH3YL1, SHANK2, SIAH2, SLAIN2, SLC26A2, SLC27A2, SLC3A2, SLC6A6, SLC7A2, SLC8A1, SLF1, SLITRK6, SMAD3, SMIM14, SNX6, SOCS2, SOX4, SPATA13, SPATS2L, SPRY4, STARD10, STARD13, STK38L, STRN3, SULT2B1, SUSD3, SYPL1, SYTL2, SYTL5, TANC2, TAPBP, TENM3, TFF3, TGFB1, THSD4, TMEM131L, TMEM178B, TMEM205, TMSB10, TNFRSF21, TNS3, TOGARAM1, TPD52L1, TPM1, TPM2, TPM4, TPT1, TPX2, TRAPPC12, TRIP6, TRPS1, TSC22D1, TSPAN12, TSPYL5, TUSC3, TYMS, UBE2E2, UBE2S, UBL3, UGDH, UHRF1, UTRN, WWTR1, XKR6, YWHAQ, ZNF281, ZNF704
Column: 13073_2024_1407_MOESM8_ESM.xlsx-RT_CS3_DiffAll-gene

Genes (94): AASS, ADGRV1, AGR2, ALCAM, ANXA2, AREG, ARHGAP26, ARHGAP5, ASPH, ATP1B1, ATXN1, BAZ1A, BMP7, BRIP1, CACNB4, CADPS2, CAPN2, CCDC68, CSGALNACT1, CXCL8, DNAJC22, DNM3, DOCK4, DRAM1, EDN1, EGFR, EHF, EPAS1, ERRFI1, EYA2, FGF13, FKBP3, FN1, FOXO1, GCNT1, GPC6, GUCY1A2, H4C3, HECTD1, HMGA2, HOMER1, IGF2BP2, IRF2BP2, KCND3, KIAA0825, KRT81, LDHB, LIMCH1, LMO7, LRP1B, MAP3K5, MAP7, MARCKS, MBIP, MCTP1, MDGA2, MIS18BP1, MUCL1, NOVA1, NPAS2, NR2F1, PCNA, PEG10, PLEKHH2, PLOD2, PMEPA1, PON2, PRICKLE2, PRKCA, PRKD1, PRKG1, RAB27B, ROBO1, RPS7, RRM2, S100A2, S100P, SASH1, SH3YL1, SLF1, SLITRK6, SMAD3, SMIM14, SOX4, SPATS2L, STRN3, TFF3, TMEM178B, TPM2, TSC22D1, UBE2E2, UGDH, UTRN, XKR6
Column: 13073_2024_1407_MOESM8_ESM.xlsx-RT_CS3_module-gene

Genes (1437): AAMDC, AAMP, AASS, ABHD17A, ABHD17C, ABHD2, ABRACL, ABTB1, ACAA1, ACAA2, ACADVL, ACAT1, ACO2, ACOT13, ACP1, ACP6, ACSL3, ACTG1, ACTR2, ADAM15, ADAM9, ADAMTS9, ADD3, ADGRG1, ADGRV1, ADH5, ADI1, ADIPOR1, ADSS2, AGR2, AHNAK, AHR, ALCAM, ALDH3A2, ALKBH7, AMPH, AMZ2, ANAPC13, ANG, ANKRD29, ANKRD9, ANKS6, ANXA2, ANXA3, ANXA5, AP1M2, AP2M1, AP4S1, APEX1, APH1A, APRT, ARAP2, AREG, ARF4, ARFGAP3, ARFGEF3, ARHGAP26, ARHGAP42, ARHGAP5, ARL1, ARL8A, ARLN, ARMCX2, ARNT2, ARPC2, ARPC4, ARPC5, ASAH1, ASAP2, ASPH, ATF4, ATG101, ATOSA, ATOX1, ATP1A1, ATP1B1, ATP5F1A, ATP5F1B, ATP5F1E, ATP5IF1, ATP5MC1, ATP5MC2, ATP5MC3, ATP5ME, ATP5MJ, ATP5MK, ATP5PD, ATP5PF, ATP5PO, ATP6V0B, ATP6V0D1, ATP6V0E1, ATP6V1E1, ATP6V1F, ATP6V1G1, ATP8A1, ATRAID, ATXN1, ATXN7L3B, AZIN1, B4GALNT3, BACE2, BAG6, BAIAP2L1, BAZ1A, BAZ2A, BBLN, BCAP31, BCAR1, BCAS1, BCAS2, BCL10, BCL9, BEND7, BID, BIK, BKGD, BLOC1S1, BLOC1S4, BLVRA, BMI1, BMP2, BMP7, BNIP3L, BOD1L1, BRD2, BRI3, BRK1, BROX, BTC, BTF3, BTF3L4, BTG1, BZW1, C11orf58, C12orf57, C14orf119, C15orf40, C15orf61, C17orf58, C18orf21, C18orf32, C19orf33, C1D, C1orf122, C1orf53, C1orf56, C22orf39, CA2, CACNA1H, CACNB4, CACYBP, CADPS2, CALM2, CAMK2D, CAMK2N1, CAMK2N2, CAP1, CAPN1, CAPN2, CAST, CAT, CCDC117, CCDC25, CCDC47, CCDC68, CCN1, CCNB1IP1, CCND1, CCNDBP1, CCNG2, CCNI, CCNO, CCT2, CCT3, CCT6A, CD151, CD163L1, CD24, CD302, CD63, CD9, CDC26, CDC37, CDC42, CDC42EP3, CDIPT, CDK14, CDK5, CDKN1A, CEBPB, CEBPZ, CEBPZOS, CECR2, CEP15, CERS2, CERS4, CETN2, CETN3, CFL2, CGN, CHCHD2, CHD3, CHD4, CHMP1B, CHMP4C, CHMP5, CHPF, CIAO1, CIB1, CIBAR1, CIRBP, CIRSR, CITED2, CKAP4, CKB, CLDN4, CLEC11A, CLIC1, CLN8, CLTC, CLU, CMTM6, CMTM8, CNN2, CNOT7, CNOT8, CNPY2, COA5, COA6, COA8, COIL, COL4A3, COL4A4, COMMD3, COMMD5, COMMD6, COMMD8, COPB1, COPB2, COPE, COPG1, CORO1A, CORO2A, COX14, COX17, COX4I1, COX5A, COX5B, COX6A1, COX6B1, COX7A2, COX7A2L, COX7B, COX7C, COX8A, CP, CPE, CPLANE1, CPSF3, CRABP1, CRACR2B, CREB3L2, CREB3L4, CREG1, CRIP2, CRIPT, CRYBG3, CRYL1, CSDE1, CSGALNACT1, CSNK1D, CSNK2B, CSTB, CTBP1, CTDSP2, CTHRC1, CTNNBIP1, CTSA, CTSB, CTSL, CUTA, CXADR, CXCL8, CXXC5, CYB5R1, CYBRD1, CYSTM1, DAZAP2, DBI, DBN1, DBNDD1, DBNDD2, DCAF7, DCBLD2, DCLK1, DCTN2, DCTN6, DCUN1D1, DDI2, DDIT4, DDR1, DDT, DDX1, DDX17, DDX27, DDX42, DDX5, DECR1, DENND11, DERA, DESI2, DGUOK, DHCR24, DHRS1, DHRS7, DHX15, DHX40, DKK1, DLX1, DMAC1, DMRTA1, DNAJA1, DNAJC12, DNAJC19, DNAJC22, DNAJC4, DNM3, DNPEP, DNTTIP1, DOCK4, DORIP1, DPM1, DPM3, DPY30, DPYD, DRAM1, DSP, DSTN, DTD2, DTWD1, DUSP1, DUSP4, DUSP6, DYNC1I2, DYNC1LI2, DYNC2LI1, EAPP, EBPL, ECE1, ECHDC1, ECI1, EDF1, EDN1, EEF1A1, EEF1A2, EEF1AKMT1, EEF1B2, EEF1D, EEF1G, EFNA1, EFNA3, EFNB3, EGFL7, EGFR, EGR1, EHF, EID1, EIF1, EIF1B, EIF2B4, EIF2D, EIF3G, EIF3L, EIF3M, EIF4A2, EIF4B, EIF4EBP1, EIF4G2, EIF5, EIPR1, ELF1, ELF5, ELL2, ELOB, EMC2, ENO1, ENSA, ENY2, EPAS1, EPB41L2, EPCAM, EPHB6, EPS8L2, ERBB2, ERBB3, ERGIC2, ERLEC1, ERRFI1, ETFA, ETFB, ETHE1, ETS2, ETV5, EVA1B, EYA2, EYA4, FAAP20, FAM110C, FAM114A1, FAM162A, FAM177A1, FAM20C, FAM89A, FAM89B, FAU, FBXO25, FBXO32, FBXO33, FDFT1, FDX1, FEZ2, FGD6, FGF13, FIBCD1, FKBP3, FKBP4, FLII, FLNA, FLVCR2, FMC1, FN1, FNBP1L, FNTA, FOXA1, FOXD1, FOXO1, FOXP4, FRAS1, FTH1, FTSJ3, FUNDC2, FURIN, FXR1, FXYD3, FYRD1, G6PD, GABARAP, GABARAPL2, GADD45G, GALNT1, GALNT12, GAPDH, GAREM1, GBX2, GCC2, GCNT1, GDE1, GEMIN2, GFUS, GGPS1, GHITM, GJB2, GLMP, GNAS, GNB5, GNG5, GNL3, GNPDA1, GNS, GOLGA7, GOLGB1, GOLM1, GPC6, GPR37, GPRC5C, GPX4, GRB10, GRB7, GRHL1, GRN, GRSF1, GSN, GSR, GSTK1, GTF2B, GTF2E2, GUCY1A1, GYG1, H3-3A, H3-3B, HADHB, HDAC2, HDDC2, HDLBP, HEATR5A, HEBP1, HEBP2, HECTD1, HERPUD1, HES1, HES4, HIF1A, HIGD1A, HIGD2A, HLA-E, HMGA1, HMGA2, HMGN1, HNMT, HNRNPA1, HNRNPDL, HOMER1, HOMER3, HOOK3, HOPX, HOXB7, HOXC9, HS3ST5, HSBP1, HSBP1L1, HSD17B11, HSP90AA1, HSPA1B, HSPA8, HSPE1, HSPH1, IAH1, ICAM3, ID2, ID4, IDH1, IDH3G, IER5, IER5L, IFNGR2, IFT20, IGBP1, IGF2BP2, IGFBP2, IGFBP5, IK, IKBIP, IL18, IL20RA, IMP3, IMPDH2, INAVA, INSIG1, INTS10, IP6K2, IRF2BP2, IRX2, ISCA1, ISG20, ITGAV, ITGB1BP1, ITGB6, ITM2B, ITM2C, ITPA, ITPRIPL2, JADE1, JAG1, JUNB, KARS1, KCND3, KCNF1, KCNMB4, KDM5A, KDM5B, KDM6B, KGD4, KHDRBS3, KHNYN, KIAA0825, KIAA1191, KIDINS220, KIF13B, KIF9, KLF3, KLF4, KLF5, KLHL2, KLHL24, KLHL28, KLHL36, KLHL5, KPNA3, KRAS, KRR1, KRT10, KRT81, L3MBTL3, LAD1, LAMTOR2, LAMTOR3, LAMTOR5, LAPTM4A, LARP6, LARP7, LASP1, LDHA, LDHB, LEPROTL1, LFNG, LGALS3, LIMCH1, LIMS1, LITAF, LLPH, LMAN1, LMAN2, LMO2, LMO4, LMO7, LONP2, LOX, LRATD1, LRATD2, LRIF1, LRP10, LRP12, LRP1B, LRRC75A, LSM1, LSM3, LSM7, LSR, LTBR, LY6E, LYN, LYPD1, LYPLA2, LYRM2, LYSMD2, LYSMD3, MAF, MAF1, MAGED1, MAGEF1, MALL, MAP1B, MAP1LC3B, MAP2K3, MAP3K13, MAP3K5, MAP7, MAP9, MARCHF9, MARCKS, MARCKSL1, MARF1, MBIP, MBOAT2, MBP, MCFD2, MCL1, MCRIP1, MCTP1, MDGA2, MDH1, MDH2, MDK, MEAF6, MED10, MED4, MEF2C, MEIS2, MESD, METRNL, METTL23, METTL26, METTL9, MEX3A, MFHAS1, MFSD6, MGAT4A, MGST1, MGST3, MIA2, MIA3, MICOS10, MICOS13, MID1, MIDN, MIF, MIMS2, MIS18BP1, MISP, MITD1, MKNK2, MLF2, MLLT6, MMADHC, MOB1A, MORF4L1, MORN2, MPHOSPH8, MPLKIP, MPV17, MRFAP1, MRPL21, MRPL23, MRPL30, MRPL33, MRPL34, MRPL36, MRPL50, MRPL51, MRPL54, MRPL57, MRPL9, MRPS14, MRPS17, MRPS18B, MRPS21, MRPS23, MRPS6, MSH6, MSMB, MSMO1, MT2A, MTA1, MTHFD2L, MTHFS, MTLN, MTMR14, MTURN, MUC5B, MUCL1, MVP, MXD1, MXD4, MXI1, MYL12B, MYL6B, MYO10, MZT2A, NAA38, NAB2, NACA, NAGK, NANS, NAP1L1, NARF, NAV2, NBPF19, NCF2, NDRG1, NDRG2, NDUFA11, NDUFA12, NDUFA2, NDUFA3, NDUFA5, NDUFA6, NDUFA7, NDUFA8, NDUFA9, NDUFAF8, NDUFB1, NDUFB2, NDUFB3, NDUFB4, NDUFB5, NDUFC1, NDUFS5, NDUFS6, NDUFV1, NDUFV2, NDUFV3, NEDD9, NET1, NEU1, NFIA, NGRN, NICOL1, NIPSNAP2, NKX2-8, NOA1, NOAZFP, NOL10, NOL3, NONO, NOTCH3, NOVA1, NPAS2, NPC2, NQO1, NR2F1, NR2F2, NR4A1, NRAS, NSA2, NSD3, NT5C, NT5DC2, NTPCR, NUDT14, NUDT22, NUDT8, NUDT9, NXPH4, OBSL1, OCIAD1, OCIAD2, ODC1, ODF2L, OLFM2, ONECUT2, OPN3, ORAI3, ORMDL2, OSBPL8, OST4, OTUB1, OTULINL, OXA1L, OXLD1, PABPC1, PAFAH1B2, PAIP2, PAK1, PAPSS1, PARK7, PARM1, PATZ1, PAX9, PBDC1, PBXIP1, PCBP1, PCBP2, PCDHB2, PCGF2, PCM1, PCMTD1, PCYOX1, PDCD6, PDE4DIP, PDE9A, PDIA6, PDLIM1, PDXK, PDZD11, PEG10, PERP, PET100, PEX11B, PEX16, PEX39, PFDN4, PFDN5, PFKL, PGD, PGK1, PGM1, PGM2, PGM2L1, PGRMC2, PHB2, PHF23, PHGDH, PHLDA1, PHLDA2, PHLDA3, PHYH, PIAS3, PID1, PIGF, PIN1, PIN4, PKM, PLA2G12A, PLEK2, PLEKHA3, PLEKHF2, PLEKHH2, PLEKHS1, PLIN3, PLOD2, PLPP5, PLRG1, PMEPA1, PMP22, PNKD, PNP, PNPLA2, PNRC1, POLD4, POLE4, POLR1D, POLR2G, POLR2H, POLR2L, POLR3GL, POMP, PON2, POP5, PPARG, PPCS, PPIA, PPP1CB, PPP1R14B, PPP1R7, PPP2CB, PPP2R2A, PPP2R3C, PRDX1, PRDX6, PRELID3B, PRICKLE1, PRICKLE2, PRKAA1, PRKAR1A, PRKAR2A, PRKCA, PRKD1, PRKG1, PRMT2, PRPF40A, PRPF6, PRR13, PRR15, PRRC2C, PRSS16, PRSS8, PSMA1, PSMA6, PSMB4, PSMC5, PSMD6, PTGFRN, PTGR1, PTMS, PTOV1, PTPN12, PTPRE, PTPRN2, PTRHD1, PTTG1IP, PWWP3A, PXDN, PXN, PYURF, QSOX1, RAB11A, RAB11B, RAB11FIP1, RAB13, RAB25, RAB27B, RAB29, RAB31, RAB32, RAB4A, RAB5A, RAB5B, RACK1, RAE1, RALBP1, RAN, RBCK1, RBM47, RBM8A, RBX1, RDH10, REST, RETREG2, REXO2, RFC1, RGL1, RGS10, RGS19, RHOC, RHOQ, RIDA, RILPL2, RIOK3, RIPK4, RIT1, RNASE4, RNASEH1, RNASEH2B, RNASEK, RND1, RND3, RNF114, RNF145, RNF170, RNF181, RNF19A, RNF208, RNF44, RNF5, RNF7, RNFT1, RNMT, ROBO1, ROCK2, ROMO1, RPAIN, RPF1, RPL10, RPL10A, RPL11, RPL13, RPL14, RPL15, RPL19, RPL21, RPL22, RPL23, RPL23A, RPL24, RPL26, RPL27, RPL27A, RPL28, RPL29, RPL3, RPL30, RPL31, RPL32, RPL34, RPL35A, RPL36, RPL36A, RPL36AL, RPL37, RPL37A, RPL38, RPL39, RPL4, RPL41, RPL5, RPL6, RPL7, RPL8, RPL9, RPLP0, RPLP1, RPLP2, RPS10, RPS12, RPS13, RPS14, RPS15, RPS15A, RPS17, RPS18, RPS21, RPS23, RPS24, RPS26, RPS27, RPS27A, RPS28, RPS29, RPS3A, RPS4X, RPS6, RPS7, RPS8, RPS9, RPSA, RRAGD, RRBP1, RSL24D1, RTCB, RTF2, RTN2, RUNX1, RXYLT1, S100A10, S100A11, S100A2, S100P, SAFB2, SAP18, SARAF, SASH1, SAT1, SAT2, SATB1, SBK1, SCFD1, SCN1B, SCNM1, SCOC, SCP2, SDC1, SDCBP, SDF2, SDHAF2, SDHD, SDK2, SDR39U1, SDSL, SEC11C, SEC14L1, SEC23A, SEC61B, SEC61G, SELENBP1, SELENOF, SELENOH, SELENOW, SEMA4B, SEPTIN10, SERINC1, SERINC3, SERPINB1, SERPINB6, SF3B4, SF3B5, SF3B6, SGCE, SGMS1, SGMS2, SH2D4A, SH3BGRL, SH3BGRL3, SH3BP4, SH3GLB1, SH3YL1, SHMT2, SIKE1, SINHCAF, SIX2, SKP1, SLAIN2, SLC25A3, SLC25A6, SLC27A2, SLC37A1, SLC39A7, SLC49A4, SLC4A1AP, SLC6A6, SLC6A8, SLF1, SLFN5, SLITRK6, SLPI, SLU7, SLX9, SMAD3, SMARCA5, SMARCD2, SMCO4, SMDT1, SMIM10L1, SMIM14, SMIM19, SMIM20, SMIM22, SMIM26, SMIM31, SMPD1, SNAP29, SNAPIN, SNRPB2, SNRPC, SNRPE, SNRPF, SNTN, SNU13, SNX17, SNX27, SNX3, SNX6, SNX7, SOCS2, SOD1, SON, SORBS3, SOWAHC, SOX11, SOX4, SOX9, SPATA13, SPATS2L, SPDEF, SPECC1, SPINT1, SPINT2, SPR, SPRING1, SPRY4, SPSB3, SPTBN1, SPTBN2, SPTSSA, SQLE, SQSTM1, SRP14, SRP19, SRP54, SRP9, SRRM1, SRSF8, SRSF9, SSR1, SSR2, SSR4, ST13, STAU1, STK38L, STRAP, STRN3, SUB1, SUCLA2, SUCLG1, SUGT1, SULF2, SUMO1, SUMO2, SUMO3, SUPT4H1, SUPT7L, SVIP, SWAP70, SYF2, SYNJ2BP, SYTL1, TACO1, TACSTD2, TADA3, TAF11, TAF7, TALDO1, TARS1, TAX1BP1, TAX1BP3, TBC1D16, TBC1D30, TCEA2, TCF25, TERF2IP, TES, TFDP2, TFF3, TFG, TFPT, TGFB1, THOC7, THUMPD3, THYN1, TIMM13, TIMM8B, TIMP1, TIPRL, TLCD1, TLE1, TLE5, TLNRD1, TM2D2, TM9SF1, TMA7, TMBIM4, TMBIM6, TMCO1, TMEM11, TMEM123, TMEM132A, TMEM14C, TMEM150A, TMEM178B, TMEM18, TMEM183A, TMEM230, TMEM256, TMEM258, TMEM263, TMEM33, TMEM35B, TMEM50A, TMEM54, TMEM59, TMEM9, TMSB10, TNFAIP1, TNFRSF12A, TNFRSF1A, TNFRSF21, TNS2, TNS3, TOGARAM1, TOMM20, TOMM7, TOP2B, TOX4, TP53INP1, TP53RK, TPD52L2, TPI1, TPM2, TPRKB, TPT1, TRAF4, TRAF7, TRAM1, TRAPPC12, TRAPPC2B, TRAPPC6B, TRIM27, TRIP10, TRMT10C, TRPT1, TSC22D1, TSHZ3, TSPAN12, TSPAN13, TSPAN3, TSPAN5, TSPAN6, TSPAN8, TSPO, TSPYL1, TSTD1, TTC32, TUBA4A, TUBB3, TUSC3, TUT7, TWF2, TXNDC17, TXNDC5, TXNDC9, TYW3, UBA52, UBALD2, UBC, UBE2B, UBE2E2, UBE2E3, UBE2H, UBE2K, UBE2L3, UBE2N, UBE2Q1, UBE2V1, UBL4A, UBL5, UBXN1, UBXN4, UBXN6, UCHL3, UFC1, UGDH, UGT2B15, ULBP2, UNC50, UPP1, UQCC5, UQCR10, UQCR11, UQCRB, UQCRC1, UQCRH, UQCRQ, USP22, USP46, UTP3, UTRN, VAMP8, VASP, VDAC1, VDAC3, VEGFA, VEGFB, VEZF1, VMA21, VMA22, VOPP1, VPS28, VPS35, VPS35L, VPS72, WASF2, WASHC3, WBP1, WBP11, WBP2, WDR1, WDR6, WIPI1, WIPI2, WLS, WNT4, WSB2, WWTR1, XBP1, XKR6, YBEY, YBX1, YBX3, YDJC, YES1, YIPF3, YIPF4, YIPF5, YPEL2, YPEL3, YPEL5, YTHDC1, YTHDF1, YTHDF2, YWHAB, YWHAQ, YWHAZ, ZBED11, ZFAND5, ZFP36, ZFP36L1, ZFP36L2, ZFPL1, ZFPM1, ZNF217, ZNF219, ZNF226, ZNF229, ZNF24, ZNF281, ZNF385A, ZNF512B, ZNF552, ZNF585A, ZNF593, ZNF625, ZNF703, ZNF704, ZNF749, ZNF827, ZNHIT3, ZYX
Column: 13073_2024_1407_MOESM9_ESM.xlsx-RT_CS1_Features-gene

Paper: PMC11572372 (part 2 of 5)
